Source: Rummagene, which extracts columns of genes from supplementary tables. Genes are given as human symbols even where the study used another organism, and not in the table's order.

Genes (8): CHRM1, CHRM2, FLT3, HDAC2, KIT, PGR, SSTR2, TOP2A
Column: 1479-5876-11-213.pdf-1-Related_transcripts_1

Genes (6): ABCB1, ABCC1, ADA, AKR1C3, MGMT, TYMS
Column: 1479-5876-11-213-S2.pdf-17-Unnamed_1
Caption: include individual rankings of therapeutics for each sample (see Table 1 and Additional file **2**)  Additional file 2Detailed summary reports of molecular-guided therapy predictions. A summary spreadsheet is provided detailing the summary results for the analyzed MTTB neurofibroma samples (A-G) and MPNSTs from the public data set (A’-G’). Ranked therapeutics and corresponding scores as indicated for each sample (A) are based upon intermediate results from B) drug target expression, C) network topology and target activity, D) parametric gene set enrichment analysis (PGSEA), E) connectivity map (CMAP) analysis, F) biomarker based rules (resistant) analysis, and G) biomarker rules (sensitive) analysis  Click here for file

Paper: PMC3848568
